Gene lists read by software from the paper's tables and supplementary files (Rummagene). Names were converted to human gene symbols, whatever the organism studied; row order is not kept.

Genes (142): ADD1 AGR2 AIFM1 ALDH18A1 ALOX15 ALOX5 ANKS4B ANKZF1 AQP11 ARFGAP1 ASNS ATF3 ATP2A1 ATP6V0D1 BAK1 BHLHA15 BRSK2 CALR3 CAV1 CCL2 CDK5RAP3 CERT1 CFTR CHAC1 CKS1B CLGN CREB3L3 CREB3L4 CREBRF CTH CUL7 DAB2IP DCSTAMP DDIT4 DDX11 DDX3X DERL3 DKC1 DNAJB11 DNAJC10 DNAJC18 EDEM1 EIF2AK1 EIF4EBP1 ERN2 ERO1A EXOSC4 EXOSC5 FBXO2 FGF21 FKBP14 FOXRED2 GET4 GFPT1 GORASP2 H2AX HDGF HM13 HSP90B1 HSPA5 HYOU1 IARS1 ID1 IGFBP1 IL1B ITPR1 JUN KDELR3 LMNA LPCAT3 LRRK2 MAGEA3 MAN1A1 MANF MARCHF6 MTHFD2 NCCRP1 NFE2L2 NFYA NFYB NHLRC1 NOP56 NUPR1 P4HB PDIA2 PDIA3 PDIA4 PDIA6 PDX1 PIK3R1 PIK3R2 PMAIP1 PPP1R12B PPP1R12C PPP1R14A PPP1R14B PPP1R14C PPP1R14D PPP1R15A PPP1R16A PPP1R16B PPP1R1B PPP1R3B PPP1R3C PPP1R3G PPP2CB PPP2R5B PRKN PSAT1 PTPN1 RASGRF1 RCN3 RNF175 RNF183 RNF186 SCAMP5 SDF2L1 SEL1L2 SERP2 SHC1 SLC1A4 SLC7A5 SRPRB SRPX SULT1A3 TARS1 THBS1 THBS4 TLN1 TMED2 TMEM117 TMTC4 TMUB1 TRAF2 TRIB3 TRIM25 TUBB2A TXNIP WFS1 XPOT YIF1A YWHAZ
Column: 41598_2022_23852_MOESM15_ESM.xlsx-Sheet1-Supplementary_Table_1_List_of_differentially_expressed_ERSRGs
Caption: The overall workflow of this study was shown in Fig. **1**  Supplementary Information 15

Paper: PMC9674626
